Gene lists read by software from the paper's tables and supplementary files (Rummagene). Names were converted to human gene symbols, whatever the organism studied; row order is not kept.

Genes (23): ATP5F1A BRIP1 DDX27 DMAC2 DMXL2 GBF1 GGA2 GPANK1 ICE1 KIAA0586 LAT LMO7 MEX3A PCM1 PNPLA6 PRAG1 RMI1 SF3B1 SHF SPDL1 TADA2A TANC1 ZNF235
Column: oncotarget-08-95841.nxml--Gene
Caption: Based on the **3**  List of phosphopeptides that have been detected as a result of a gain of phosphorylation site (grey), or a gain of a phosphorylation motif (white). Phosphorylation residue is indicated by bold and the SAAV residue is underlinedATP5A1SGK223TANC1TADA2AATP5SLGBF1PCM1SPDL1DDX27GPANK1SF3B1MEX3ALMO7RMI1ICE1LATPNPLA6DMXL2KIAA0586GGA2ZNF235BRIP1SHF

Paper: PMC5707065
